Source: Rummagene, which extracts columns of genes from supplementary tables. Genes are given as human symbols even where the study used another organism, and not in the table's order.

Genes (15): ALDH1L1 ALDH1L2 AMT DLD GCSH IDH2 MTHFD1 MTHFD1L MTHFD2 MTHFD2L PSAT1 PSPH SFXN1 SHMT2 SLC25A38
Column: ijms-26-11349.nxml-Table_1-Unnamed_0

Paper: PMC12691993
